Paper: PMC6676123
Gene lists read by software from the paper's tables and supplementary files (Rummagene). Names were converted to human gene symbols, whatever the organism studied; row order is not kept.

Column: CAS-110-2643-s002.xlsx-Table_S1-Table_S1_Nonsynonymous_mutations_in_OCUM-8
Caption: As shown in Table **S1**  Click here for additional data file
Genes (72): MTMR9, GRAMD1A, KIF21B, UTRN, SCAF8, USP42, YTHDC2, SMC4, MYO18A, USH1C, EP300, RNF123, PYCR2, SPTLC1, EXOSC4, FBXO38, PFKL, SMARCAL1, TGM2, RPS6KA1, TOPORS, IGF2R, IRS2, DVL1, KIAA1191, LPIN3, GM2A, CEP104, PRSS23, LRIG1, C2orf69, SH3BP4, FBXO22, NUP188, PDCD6, PRR12, BAG5, MGME1, MICU2, ZMAT2, RHOA, OSBPL10, PITRM1, MMD, STAG1, KIF20B, DPY19L4, CEP192, TMEM51, DOCK9, TARBP1, ARHGEF12, PPP2CA, TGIF2, ARAF, RITA1, FASN, UBR3, PBRM1, FHDC1, MED13, ERN2, FASTKD1, NOTUM, REV3L, TP53, ZNF516, DCUN1D1, ZNF292, VPS8, CENPE, ZNF217

Column: CAS-110-2643-s002.xlsx-Table_S2-Unnamed_1
Caption: As shown in Table **S1**  Click here for additional data file
Genes (5): CD44, BORCS5, EHF, IGF1R, IRS2

Column: CAS-110-2643-s002.xlsx-Table_S2-Unnamed_6
Caption: As shown in Table **S1**  Click here for additional data file
Genes (5): CD44, IRS2, ETV6, EHF, IGF1R

Column: CAS-110-2643-s002.xlsx-Table_S3-Table_S3_Nonsynonymous_mutations_in_OCUM-9
Caption: As shown in Table **S1**  Click here for additional data file
Genes (72): ZNF28, TTK, ZNF513, DDX41, MAP2K5, LONRF1, RSPRY1, DROSHA, IMPA1, REV1, INTS4, YLPM1, PARP8, PSAPL1, CXorf38, HDGFL2, ANKZF1, SYBU, MTMR4, RPAP2, ACTR8, GNAI3, SMG5, G0S2, PMVK, ARHGAP32, TBC1D15, RFFL, NCOR1, TMEM87B, GUSB, TJP3, MIIP, MYOM1, FAM222B, ZC3H3, ANKIB1, MRPL11, KDM6B, CNOT12, SNX19, NADSYN1, RUBCN, FHIP2B, DLC1, DOT1L, RBM19, USP36, CEBPZ, USO1, RNF34, CEP170B, SPEN, SCFD1, SMAD1, COG1, CHD9, PCK2, COPA, TOB1, ZNF462, DNAJB12, IGSF3, SEC22B, MAGOH, FOXJ2, ABCB8, FCGRT, C5, RHOA, LAMA3, TOP6BL
